Paper: PMC5733879
Source: Rummagene, which extracts columns of genes from supplementary tables. Genes are given as human symbols even where the study used another organism, and not in the table's order.

Column: main.nxml--Gene_symbol_chromosome
Caption: consisted of genes involved in NH3 production and were likely to influence urinary pH (**Table 1**)  Candidate genes, associated protein and function, and known number of single-nucleotide polymorphisms evaluatedATP1A1ATP1A2ATP4BATP6V0A4ATP6V1B1GLSGLUD1IGFBP7aODGHPCK1RHBGRHCGSLC4A4SLC9A3SLC12A1SLC38A3
Genes (14): ATP1A1, ATP1A2, ATP4B, ATP6V0A4, ATP6V1B1, GLS, GLUD1, PCK1, RHBG, RHCG, SLC12A1, SLC38A3, SLC4A4, SLC9A3
